Paper: PMC10042701
Source: Rummagene, which extracts columns of genes from supplementary tables. Genes are given as human symbols even where the study used another organism, and not in the table's order.

Column: aging-15-204542-s004.xlsx-Sheet1-Supplementary_Table_3_Summary_of_742_lipid-related_genes
Caption: A total of 742 lipid-related genes were retrieved from Gene Set Enrichment Analysis (https://www.gsea-msigdb.org/gsea/index.jsp) (**Supplementary Table 3**)
Genes (742): OSBPL3, CERT1, VDR, ACOT2, GPD1L, CYP21A2, MED24, PIK3CB, ALAS1, SPNS2, TPTE2, CYP24A1, SACM1L, HMGCLL1, THEM5, NEU3, PIAS4, AGPAT3, GPS2, MED12, PSAP, DHRS7B, FAR2, ACHE, PTGES3, HPGDS, MTMR10, THRAP3, ACSF3, ESYT3, PIK3CA, MED13L, NPAS2, CYP4F3, MED28, HSD11B2, MED29, ME1, PRKD1, PNPLA8, PCCB, GK, PCTP, GGPS1, MED27, UGT1A9, LSS, GPAT3, GLA, CPNE1, LTA4H, EPHX2, SIN3B, LIPE, ALOX15, NEU4, PLAAT4, PTGS2, LPCAT1, ORMDL2, LDLRAP1, CHAT, INPP4B, ACSM3, CHKA, APOA2, MTMR9, ELOVL6, CYP4A22, HSD17B2, MED7, MTF1, OSBP, FABP7, FAM120B, CPT1B, CREBBP, GSTM4, TBL1XR1, SGPP1, ACSM6, PLA2G2E, PGS1, ACAA2, GNPAT, PPARGC1B, MVD, CYP7B1, ACAD10, NCOR2, CRAT, STAR, CYP11A1, SLC27A5, SMPD3, GDPD5, PNPLA2, MTMR3, PIK3CD, DHCR7, OSBPL8, NR1H2, FDX1, PI4K2B, LCLAT1, PECR, SLC44A1, CPNE6, ALDH3B2, LHB, SREBF1, LIPH, CYP17A1, HELZ2, ABCA1, SREBF2, ANGPTL4, ARSH, ETNPPL, CDS2, MED18, CPT2, DECR1, CYP8B1, CTSA, MBOAT7, DHCR24, SAMD8, PI4KA, PTGDS, MTMR4, GALC, OSBPL7, HSD17B3, THEM4, ECHS1, ESYT2, RXRA, MOGAT1, ACAA1, GPX4, PTGES, SPTLC1, CGA, ASAH1, GPX1, PTGR1, PITPNM1, BMX, TXNRD1, CLOCK, PCYT1A, SUMF1, HDAC3, CYP2C9, MED21, ACBD7, LPIN1, TAFAZZIN, ALOX12, RAB14, SRD5A1, GRHL1, GPD1, NSDHL, FABP1, TSPO, VAC14, SEC24D, KDSR, CSNK2A1, NR1H4, GLIPR1, MTMR14, LPGAT1, ALDH3B1, MED26, SLC27A3, AGPAT2, PRKAA2, ETNK1, CERS5, PIK3R1, TNFRSF21, TMEM86B, MTMR1, ESRRA, POMC, SCAP, HSD17B11, STARD10, CYP2R1, SCD, ARSL, CYP11B1, ACAT2, MOGAT3, ENPP6, CHPT1, PCYT2, CSNK1G2, PTGS1, PRKACA, ALOXE3, GK3, AGPAT4, CIDEA, AKR1D1, SPTSSB, SLC51A, MED4, SRD5A2, SEC24B, OSBPL5, PIP5K1A, HADH, ALDH3A2, LPCAT4, CYP46A1, SCP2, AKR1C4, PIK3C2A, CYP4F8, PRKAB2, RAB5A, DPEP1, MECR, TIPE1, CYP4F22, ARSD, UGT8, SMARCD3, PLA2G2A, RAB4A, NUDT7, TIAM2, GBA1, ACSBG2, PRKD2, SLC27A1, MED6, ACACB, SLC27A2, PITPNM2, ELOVL1, SMPD1, ACOX2, PCYT1B, PIK3R4, ABHD3, RXRB, MFSD2A, DPEP3, PNPLA4, HPGD, PLEKHA2, CDK8, CERS1, LTC4S, TGS1, ELOVL7, PNPLA5, EHHADH, FADS1, SERPINA6, INPP4A, OCRL, TPTE, PIP5K1C, PIK3R2, THRSP, GK2, AGT, DECR2, APOA1, ASAH2, MED10, ORMDL1, PPARG, NEU2, PHYH, MCEE, LPIN3, ACADS, HSD17B7, SP1, MBTPS2, SEC23A, HSD17B8, SLC44A2, ACSL4, CEPT1, LRP2, PLA2G4C, CBR4, PLA2G4A, NCOA1, MGLL, ACOT6, ENPP7, CCNC, MIGA2, PIP4K2A, CYP2U1, TIPE3, ACBD6, FDPS, PLD3, ACOT4, ALOX12B, FABP5, ABCB4, ABCC3, FDFT1, FITM1, CUBN, PPM1L, OSBPL2, ACOXL, MTMR6, MVK, AMACR, ECI1, STS, ARF3, ACADM, MTMR12, ACBD4, PLA1A, ACSBG1, PTDSS1, STARD4, AGPAT5, STARD3NL, SELENOI, SLC51B, TBXAS1, PON3, CPT1A, ABCD1, NRF1, SPHK2, TM7SF2, PTPMT1, ABCC1, CHD9, FABP9, CSNK2A2, HSD17B4, AGPAT1, PIP5K1B, MED9, RGL1, PIP4K2B, BMAL1, RORA, PTGIS, PLEKHA6, ACER3, INPP5J, ECI2, AWAT2, ALB, MED16, OXCT2, CYP11B2, PPARA, CERS2, MORC2, ACSL6, GDE1, CYP7A1, CYP39A1, GPAM, MED23, ACER2, PLD4, AGPS, ACADVL, AHR, GDPD3, SCD5, CYP2C8, ALPI, HACD4, PLEKHA5, MTM1, FASN, PLIN2, MSMO1, PLA2G2F, ACSS3, INSIG2, OLAH, MED13, NFYA, ACOX3, ARSA, ACOT7, AKR1C1, PLA2G4E, FABP6, ABHD4, HSD11B1, CBR1, PLA2G12A, AACS, DBI, PLD6, NCOA2, RAN, ELOVL5, INPP5D, ACOT12, SPHK1, FIG4, LGMN, HILPDA, GLB1, SPTLC2, PPP1CB, PLA2R1, PNPLA6, FAAH2, CERS4, CIDEC, CERK, ARSJ, PEMT, LPCAT3, HACD1, PLA2G6, CYP19A1, PPP1CC, CYP2E1, OSBPL9, PITPNB, ACOT8, NUDT19, CYP1A2, HMGCS2, CYP1A1, PPP1CA, PIP4P1, HACD2, NFYC, PPARD, SYNJ2, PRKACB, DGAT2L6, CDS1, ARSK, FAR1, HSD3B7, ACADL, RUFY1, APOA5, FITM2, SGPP2, PLAAT3, PMVK, PLA2G1B, CYP27B1, ACAT1, SLCO1B3, GGT5, UGCG, NDUFAB1, GPX2, TECR, PLA2G10, PIK3C2G, CAV1, ACOT13, ANKRD1, SEC24A, CARM1, PLEKHA4, PLEKHA1, STARD5, HSD17B13, SQLE, HEXA, HSD17B1, PLA2G5, MED17, AWAT1, SLC44A5, LBR, MED31, ARSB, AKR1B1, CH25H, MED11, PI4KB, GM2A, NCOA6, NR1D1, ALOX5AP, IDI1, PON1, SEC24C, EP300, CPNE7, BDH2, PLEKHA8, TBL1X, PLB1, CYP2J2, SAR1B, MED14, ACSL5, ACER1, MED20, TIPE2, PLPP6, MAPKAPK2, INSIG1, PISD, SUMO2, TNFAIP8, SMPD4, MBOAT1, CRLS1, HSD3B2, ARSI, CYP1B1, PTGES2, PNPLA3, OSBPL10, B3GALNT1, PLD1, MED1, ABHD5, CROT, HADHB, HADHA, GC, SLC10A1, NFYB, CYP4F2, TECRL, PPARGC1A, MTMR2, MCAT, SLC25A20, ELOVL4, MED30, HMGCR, LPCAT2, SMPD2, BAAT, SUMF2, CERS3, FAAH, INPP5F, SLC44A4, CERS6, CDIPT, MBTPS1, DDHD2, PLA2G4F, SRD5A3, PLIN3, FABP12, G0S2, DGAT1, MTMR8, ALOX5, DDHD1, ACSL1, SGPL1, CYP4A11, PLEKHA3, MID1IP1, CYP2D6, ARSG, SYNJ1, PIK3R3, PHOSPHO1, TRIB3, LIPI, PLD2, PIP4K2C, GPAT4, MMUT, PITPNM3, PIK3CG, STARD3, FABP4, SLC22A5, CYP27A1, HTD2, VAPB, PLAAT5, PLA2G4D, ELOVL2, MED22, INPP5K, ARV1, PLPP3, HACD3, HACL1, ACOT11, CYP4F11, SIN3A, GPD2, GBA2, MOGAT2, PLPP2, EBP, SLC44A3, MLYCD, ACOT9, NCOA3, MTMR7, SLC10A2, ACSL3, MBOAT2, MMAA, AKR1C2, ELOVL3, PI4K2A, HSD17B14, PLA2G15, ARNT, SLCO1A2, ALOX15B, SGMS1, PIK3R6, STARD7, NR1H3, MED25, ACACA, SC5D, CSNK2B, CPTP, ACBD5, ARNT2, GPAT2, ESYT1, DEGS2, ACLY, HEXB, CYP4B1, SLC25A1, UBE2I, SPTSSA, PPT2, PCCA, DPEP2, FADS2, SULT2A1, INPPL1, PTEN, PEX11A, PNPLA7, PLIN1, MIGA1, PLAAT2, PLA2G3, PIK3C3, PLA2G2D, PRKACG, CYP3A4, CPNE3, PTDSS2, HSD3B1, ARF1, CHKB, B4GALNT1, CYP2C19, FABP3, ACP6, PON2, OXCT1, AGK, NCOR1, MED19, BDH1, INPP5E, PTPN13, PLA2G4B, PTGR2, NEU1, SLCO1B1, AGMO, PRKD3, GPCPD1, AKR1B15, GDPD1, PPT1, HMGCS1, STARD6, CD36, GLTP, AKR1C3, PLPP1, MED8, FA2H, ACSF2, KPNB1, GGT1, ETNK2, HMGCL, CDK19, PIKFYVE, CYP51A1, FHL2, SBF1, FDXR, VAPA, PLBD1, IDI2, LPIN2, ORMDL3, ACAD11, ARSF, SGMS2, PRKAG2, FABP2, HSD17B12, FDX2, ABCB11, PIK3R5, OSBPL6, SPTLC3, DEGS1, GLB1L, ACOX1, TSPOAP1, HAO2, PRXL2B, PLAAT1, ACOT1, OSBPL1A, PIK3C2B, BCHE, DGAT2, SBF2, MED15, SLC25A17
